Paper: PMC9669430
Gene lists read by software from the paper's tables and supplementary files (Rummagene). Names were converted to human gene symbols, whatever the organism studied; row order is not kept.

Column: Data_Sheet_1.docx-0-gene_name
Caption: with white and brown hairs (Figures 4A,B); the top 30 DEGs are shown in **Supplementary Table S1**  Click here for additional data file
Genes (28): ABCG1 ABLIM1 CCDC3 CELSR1 COL17A1 COXFA4L2 CXCL14 DSG3 DSP EPHA1 GJB2 ITGA6 ITGB4 KRT14 KRT5 KRT8 L1CAM LAMA3 LAMB3 LAMC2 LAMP3 NRG1 PMEPA1 SESN3 SFN TNS4 TP63 WIPF1

Column: Data_Sheet_1.docx-0-gene_name_1
Caption: with white and brown hairs (Figures 4A,B); the top 30 DEGs are shown in **Supplementary Table S1**  Click here for additional data file
Genes (26): ACKR4 ADD2 ATF7IP CLTA ESRRG HOXB9 KCNJ15 LIPG MRPS10 MX1 OAF OSER1 PACSIN2 PEG10 PFDN1 RRP36 SCG2 SERBP1 SNX10 SP1 SPIN1 TOR1AIP1 TP53INP2 WWTR1 ZBTB20 ZNF436

Column: Data_Sheet_1.docx-1-Host_gene_name
Caption: with white and brown hairs (Figures 4A,B); the top 30 DEGs are shown in **Supplementary Table S1**  Click here for additional data file
Genes (12): ANGPT1 ATF7IP DPT FAM78B NONO RPL22L1 SAP30L SESTD1 SRP14 TAF1D TAX1BP3 ZNF706

Column: Data_Sheet_1.docx-3-mRNA
Caption: with white and brown hairs (Figures 4A,B); the top 30 DEGs are shown in **Supplementary Table S1**  Click here for additional data file
Genes (66): ACKR4 ADAMTS9 ADRA1D AHNAK ALDH3B1 APEX1 ATF7IP ATP6V1H ATP8B4 AUTS2 BCL2L13 BID CCBE1 CERS2 CMKLR1 CTNS CTSC DSE ECHDC1 ELF1 EML3 F2RL1 FAM180A FAM78B FBXO11 FGF10 FGF2 FNIP2 FSTL1 GALNT10 GANAB LRIG3 MAP1LC3A MDM2 MRPL20 MXRA8 NDUFA6 NONO NUDT6 OLFML2A P2RX5 PLEKHG2 PNP PRDM1 RAB23 RIMKLB RIPOR2 RNF146 RPL22L1 SAMD4B SETDB1 SGO1 SH3PXD2A SHMT2 SLC2A3 SRP14 SRRM2 SRSF7 SYNC TLK2 TNFSF9 TRMT13 TSLIG1 UNC93B1 VWA1 ZNF706

Column: Data_Sheet_1.docx-3-Unnamed_5
Caption: with white and brown hairs (Figures 4A,B); the top 30 DEGs are shown in **Supplementary Table S1**  Click here for additional data file
Genes (37): ACAD11 ADAMTS9 AHNAK ALDH3B1 ATF7IP AUTS2 BCL2L13 CCBE1 CDC42SE1 COXFA4L2 DSE ECHDC1 FAM78B FBXO11 FGF2 FNIP2 FSTL1 KAT2B KCNQ1 LRIG3 MED29 NONO NR6A1 PRDM1 RAB23 RPL22L1 SAP30L SASS6 SH3PXD2A SRP14 SRRM2 SRSF7 SYNC TAX1BP3 TLK2 WBP4 ZNF706

Column: Data_Sheet_1.docx-4-Target_gene_DEMs
Caption: with white and brown hairs (Figures 4A,B); the top 30 DEGs are shown in **Supplementary Table S1**  Click here for additional data file
Genes (118): AASDHPPT ABCA1 ACBD5 ACKR4 ADAMTS9 ADRA1D AP5Z1 ARHGEF4 ATF7IP ATP8B4 AUTS2 BLCAP CACFD1 CAMTA1 CDCA2 CEP63 CILP2 CMKLR1 CRYBA1 CTCF DUSP10 DZIP1L ELF1 F2RL1 F3 FABP3 FAM180A FBXO5 FGF10 FGF2 FHDC1 FKBP5 FNIP2 FOXF1 FOXL2 FUBP1 GALNT10 GMEB1 GNG4 GOPC GPR135 HDHD3 HELQ HERC6 HID1 HMOX1 IRF2 ISYNA1 KCNA3 KDSR KIF11 LAMC2 LHX2 LIPG LPCAT2 LRIG3 MASTL MCM5 MORN2 NEK2 NT5C3A NUDT6 NUP210 OCIAD2 OLFML2A PALS1 PAPLN PCLAF PCOLCE2 PHACTR4 PIMREG PMEPA1 PPP1R3G PRDM1 RAD51AP1 REL RIPOR2 RNF128 RPL22L1 RPS6KA2 RSPRY1 SALL4 SCRG1 SGO1 SH3RF3 SHB SLC16A4 SLC2A3 SLIT3 SNPH SPIN1 SPON2 SPRED2 SULT4A1 SURF2 SYNC TACC3 TBC1D2 TEF TMEM129 TMEM35B TNFSF9 TRIM68 TRMT13 TRPV2 TWIST1 UXS1 VWA1 ZBTB20 ZC3H4 ZEB1 ZMYM5 ZNF114 ZNF12 ZNF142 ZNF394 ZNF706 ZNF835
